Paper: PMC5078799 (part 7 of 7)
Gene lists read by software from the paper's tables and supplementary files (Rummagene). Names were converted to human gene symbols, whatever the organism studied; row order is not kept.

Column: srep35815-s2.xls-Hypertension-Related_Fig_2G-Unnamed_20
Caption: Supplementary Excel File 1 (Dataset 1)
Genes (11): DTX3, ARHGEF1, GPC2, TRMU, ABLIM1, CMTM7, TMEM204, NLRP1, CBX7, CASP8, FKBP2

Column: srep35815-s2.xls-Hypertension-Related_Fig_2G-Unnamed_21
Caption: Supplementary Excel File 1 (Dataset 1)
Genes (18): KYNU, SNTB1, RGS2, TMX1, TMED5, ATP6V1A, AFTPH, PHKB, HIF1A, ADD1, CCDC50, GMFB, VAV3, SCYL2, ZNF800, CHN2, GZMB, PDE5A

Column: srep35815-s2.xls-Inflammation-Related_Fig_2H-Unnamed_14
Caption: Supplementary Excel File 1 (Dataset 1)
Genes (122): XBP1, NFKB1, GLB1, NCSTN, TUBD1, ADSS2, DENND11, IFIH1, GRSF1, EEF1E1, EPSTI1, ATP2C1, HSPD1, PARP1, MTR, RRP15, RFTN1, SLAMF7, ADK, PITPNA, NQO1, SNRNP200, CD34, MUC1, TCP1, ATG5, ADAM17, RHOA, BID, MIER1, PDGFC, ABCB10, VARS1, ACLY, GPR65, HRAS, MAN2A1, ACO1, PHIP, CD226, RAD23B, RPS6KA5, CD48, IFNGR2, AMY2B, CDK6, TPMT, TRAF5, DARS1, CD55, RNASEL, TBK1, PLEKHA1, TRAM1, TOPBP1, CAPN2, IL12A, RALGAPA1, PRNP, ECHDC1, IL18R1, NUDCD2, NOTCH4, ACTA2, CHM, EIF3E, BRWD1, PTEN, NT5E, SLC2A3, SSBP2, RAB27A, IFRD1, LDLR, ANXA2, PTPN22, HPRT1, TLE1, TGFBR3, AGFG1, PPP3CA, NR3C1, TRAK2, DPP4, ABCB1, KIF1B, TRAF3IP2, TREM1, CFH, SLC22A4, POLA1, FAF1, OPTN, IDI1, NONO, FDFT1, IDE, EEF1A1, C9orf72, NR2C1, DDB1, SIRT1, HMGB1, ARIH1, ITGA4, SYVN1, PPP2CA, CACNA2D4, AMY2A, BMI1, MTHFD2L, TICAM1, DEK, POLB, ERN1, HPGD, HSPA5, RAB2A, GBP2, C3AR1, SEC62, BIRC3

Column: srep35815-s2.xls-Inflammation-Related_Fig_2H-Unnamed_15
Caption: Supplementary Excel File 1 (Dataset 1)
Genes (18): PIK3R1, DUSP14, LY9, GFUS, TRADD, LCK, CYP2E1, HSD17B8, TFG, USP11, PRMT2, USP4, FLT3LG, GAR1, RUVBL1, FBXO32, RO60, FHIT

Column: srep35815-s2.xls-Inflammation-Related_Fig_2H-Unnamed_16
Caption: Supplementary Excel File 1 (Dataset 1)
Genes (118): ARFGAP1, RPS24, GMEB1, RBM38, CASC3, BORCS6, M6PR, ORAI1, TGFBRAP1, RPL19, PIK3CD, RNF5, PHF1, RFLNB, IL27RA, EEF1G, MTHFR, CSTB, SLAMF6, PSMB2, HLA-A, POR, PRDX5, NDUFA3, APRT, TNFRSF1A, SLC4A2, ARRB2, IL17RA, SHARPIN, RPS13, IDUA, HNRNPR, BAK1, PFN1, PHF11, CORO1A, LTB4R, COX6A1, MAP3K3, SMPD1, NUP62, KLF13, PSENEN, MAPKAPK2, CD52, TNFRSF10A, PKN1, MAP3K14, UBE2H, EGLN2, RELB, SERINC3, MRFAP1, UQCRB, PIM1, CYBA, NFAT5, ACADVL, TXN, BUD23, FAU, GSTK1, AKAP13, SND1, GNB2, STX8, TBC1D10C, LSM7, ATP5MJ, FRAT1, CSF3R, TAPBP, TRIM28, PSMB9, DYNLL1, MFN2, PTK2B, IRF3, MXD3, PPARD, PPP1CA, KEAP1, TPI1, MAFG, HLA-B, MAP2K2, PKD1, PSMB8, PREP, IFNAR2, RPS6KA4, ST6GALNAC4, PTPN6, MFHAS1, SIPA1, HLA-F, CHD4, PRDX1, PSME2, S1PR4, NAPA, MTA2, ERH, PPP3R1, ATF6B, WNK1, CTSD, FURIN, RPL31, HSPE1, TNFRSF8, BMF, CD63, GNAI2, ESRRA, EWSR1, PTPN1

Column: srep35815-s2.xls-Inflammation-Related_Fig_2H-Unnamed_17
Caption: Supplementary Excel File 1 (Dataset 1)
Genes (28): IRF8, NUMB, NQO2, RAB31, TGFBI, SFTPD, CD86, PILRA, LMO4, DPYSL2, HDAC4, TMEM127, TNFSF4, BNIP3L, VCP, CPVL, PTGS1, HCK, PROS1, CSF1R, PLCG2, RALB, SNCA, IL15, HLA-DPB1, CR2, TLR8, PGRMC1

Column: srep35815-s2.xls-Inflammation-Related_Fig_2H-Unnamed_18
Caption: Supplementary Excel File 1 (Dataset 1)
Genes (6): PRKCZ, ADARB1, DNASE2, TIA1, LILRA3, VRK1

Column: srep35815-s2.xls-Inflammation-Related_Fig_2H-Unnamed_19
Caption: Supplementary Excel File 1 (Dataset 1)
Genes (19): APLP2, FLNA, CYBB, FCER1G, RXRA, LRP1, RPS17, S100A4, MSN, GAA, ALDOB, CEBPA, RBM12B, AIF1, HLA-DPA1, TCIRG1, ILK, LST1, FKBP1A

Column: srep35815-s2.xls-Inflammation-Related_Fig_2H-Unnamed_20
Caption: Supplementary Excel File 1 (Dataset 1)
Genes (34): MED16, ACTB, SLFN5, MARK2, TNFRSF25, TCF7, CASP8, PSMB5, MTX1, MAML1, RASSF1, PPP1R8, TSPO, SELPLG, ABCA7, LTBP3, FYN, FASTK, MEI1, SIGIRR, RELA, MBP, HNRNPK, CEP68, MAN2C1, CPNE1, SIGMAR1, LYPLA2, CBY1, PTPRC, PRDX2, BAX, IL11RA, TAP2

Column: srep35815-s2.xls-Inflammation-Related_Fig_2H-Unnamed_21
Caption: Supplementary Excel File 1 (Dataset 1)
Genes (78): CLEC4A, PTGER4, CAT, CRY1, HSP90B1, RRN3, IFNG, NINJ1, CDKN1B, VAV3, CHSY1, SNN, IRF1, ID2, GADD45A, LGALS3, HIF1A, BTK, ATXN1, TLR7, PTMA, ACSL1, RASGRP3, PDE5A, TWSG1, ABCC4, NOTCH2, VNN2, TNS3, SNX3, AQP9, PGK1, ANXA1, HLA-DMB, RSU1, TSPAN33, MAP3K8, CXCL5, TLR1, TUBB1, BANK1, TFRC, ZNF207, IFNGR1, GZMB, H1-2, RAB10, FCGR2B, LILRA2, SEC24B, STAT1, MS4A7, PTPN11, MAP2K3, SCD, TBC1D9, VCL, IDS, BCL6, ZFHX3, RECK, CD44, PRKCB, EIF1B, G3BP2, DICER1, MYCBP2, PRMT3, YY1, ACVR1, CD164, GSTO1, SNRK, VPS37C, SMAD7, BIRC2, PCM1, SOCS2
